Gene lists read by software from the paper's tables and supplementary files (Rummagene). Names were converted to human gene symbols, whatever the organism studied; row order is not kept.

Genes (5): CTBP1, EIF2AK4, YWHAE, SLC2A6, ESYT2
Column: v1.xml-Table_2-Unnamed_1

Genes (13): ITGAL, ASGR2, ATP6V1E1, ACKR3, SLC2A6, MEF2A, JUN, RGS1, CTBP1, EIF2AK4, CD69, C1QB, ALDH3B1
Column: v1.xml-Table_3-Symbol

Genes (6): PFKFB3, BEND4, TPD52, TNFRSF17, NAP1L2, KBTBD7
Column: v1.xml-Table_4-Unnamed_1

Paper: PMC4049462
